Source: Rummagene, which extracts columns of genes from supplementary tables. Genes are given as human symbols even where the study used another organism, and not in the table's order.

Genes (490): AARS2, ABCC6, ABCF2, ACAT2, ACTR10, AGAP1, AGK, AGMO, AHCTF1, AHR, AK3, AKTIP, AMFR, ANK1, ANKIB1, ANKRD12, ANKRD29, ANKRD40, ANKRD50, ARPIN, BIRC5, BIRC6, BLOC1S2, BLTP3A, BLTP3B, C11orf71, C12orf43, C14orf119, C1orf198, C1orf21, C21orf91, C5orf63, C9orf78, CAAP1, CADPS2, CAMKK2, CANT1, CAP1, CASP2, CBFA2T2, CBL, CCDC59, CCDC91, CCDC93, CCPG1, CCR1, CCT5, CD96, CDC42BPA, CDK19, CEBPG, CHD6, CHEK1, CHST11, CHSY1, CITED2, CLCC1, CLDND1, CLINT1, CMPK1, CNIH4, CNOT7, COPA, COPS8, CRBN, CTBS, CUL5, CXCR2, CYP4V2, CYS1, DBN1, DCAF12, DCTD, DCUN1D5, DDX19A, DDX3X, DLAT, DMAC1, DNAJC15, DOT1L, DSTYK, DZIP1, EMSY, FAM241A, GET1, IFT54, KMT5A, LDAH, MCM8, METAP2, MFF, MFSD1, MKRN2, MMAB, MOCS2, MORF4L1, MPHOSPH8, MPHOSPH9, MPZL2, MRI1, MRPL17, MYCL, MYLK, MYO5A, NAA40, NAT1, NCALD, NDUFA5, NDUFAF4, NDUFB6, NEDD9, NEGR1, NEK9, NF2, NFATC2IP, NFE2L3, NHERF1, NHSL1, OSTC, OTUD6B, OXR1, P2RY2, PALS1, PAPOLG, PAQR3, PAQR8, PDCD1LG2, PDK2, PEDS1, PER3, PEX10, PGAP6, PHAF1, PHF19, PHF23, PHKA1, PHKA2, PHRF1, PI4K2A, PI4K2B, PIBF1, PIGN, PIK3R3, PIP4P2, PISD, PITPNA, PKHD1, PLAA, PLAC8, PLCL2, PLEKHA6, PLEKHB2, PLEKHM1, PLIN2, PLS3, PML, PMS1, PNPO, POGK, POLD3, POLK, POLR1F, RAD51, RAD51C, RAPGEF1, RAPH1, RASGRP3, RBKS, RBM3, RBM47, RCAN1, RERE, RFX1, RHOT1, RIOK2, RNASEH2B, RNF217, RPS24, RRAGD, RSAD2, SAP30L, SDHD, SEC22C, SEC61A1, SECISBP2, SERAC1, SERF2, SERPINA1, SETD3, SETD5, SFR1, SFRP2, SGIP1, SGO2, SH2D4A, SH3BGRL2, SHB, SHOX2, SIAH1, SIRPA, SIRT1, SKA3, SKIC3, SKIL, SLC12A6, SLC14A1, SLC17A5, SLC20A1, SLC20A2, SLC22A15, SLC25A12, SLC25A16, SLC25A24, SLC25A3, SLC25A5, SLC25A51, SLC31A1, SLC31A2, SLC35F5, SLC39A10, SLC39A11, SLC39A14, SLC39A6, SLC40A1, SLC46A3, SLC4A4, SLC6A13, SLC7A5, SLC9A6, SLCO2B1, SLK, SLMAP, SMAD7, SMARCA4, SMARCAD1, SMC5, SMIM12, SMIM13, SMIM7, SMIM8, SMURF2, SNAPC3, SNRK, SNRNP27, SNRPE, SNX17, SNX19, SNX3, SNX30, SNX6, SNX9, SOCS5, SOCS7, SON, SOS2, SOX9, SP4, SPATA6, SPCS2, SPINT2, SPPL2A, SPRED2, SPTY2D1, SRD5A1, SRD5A3, SRGN, SRI, SRP19, SRP68, SRSF11, SRSF12, SRSF8, SS18L1, STARD3NL, STAT3, STEAP3, STK25, STK39, STX12, STX2, STXBP1, SUFU, SUGP2, SULF2, SUPT4H1, SVIL, SYK, SYNGR1, SYNRG, SYTL2, TAB2, TAF12, TANC2, TARS3, TBC1D24, TBCEL, TBK1, TBL1X, TBL2, TCAIM, TCEA1, TCF19, TCFL5, TCP1, TDG, TDP2, TDRKH, TERF2, TESPA1, TFAP2A, TFCP2, TFDP2, TFRC, TGIF2, THAP2, THY1, TIFA, TIGAR, TIMELESS, TIMMDC1, TIRAP, TJP1, TLCD2, TLN2, TLR5, TM2D3, TM6SF1, TM7SF3, TM9SF1, TM9SF4, TMA16, TMC5, TMED2, TMEM164, TMEM165, TMEM168, TMEM182, TMEM184A, TMEM192, TMEM218, TMEM45B, TMEM67, TMEM68, TMEM9, TMT1A, TNFRSF10C, TNFRSF10D, TNFRSF9, TNFSF9, TNIK, TNKS2, TNPO3, TNRC6C, TOMM70, TOPBP1, TP53RK, TPCN1, TPI1, TPM1, TPR, TPRG1L, TRA2A, TRAF1, TRAF7, TRAM2, TRAT1, TRIM4, TRIP12, TRIP13, TRMT10C, TRNAU1AP, TSPAN18, TSR1, TTC21B, TTC3, TTC4, TTL, TUBE1, TUBGCP4, TWF1, TXNDC12, TXNIP, UBA52, UBAP1, UBAP2L, UBE2D1, UBE2E2, UBE3B, UBE4B, UBIAD1, UBLCP1, UBR2, UBR7, UBXN2A, UBXN4, UBXN7, UFL1, UQCC6, UQCRQ, USO1, USP1, USP12, USP28, USP3, USP31, USP37, USP45, VAPB, VASP, VDAC3, VGLL4, VIM, VNN2, VPS13D, VPS26A, VPS33A, VSIG10, VTI1A, VWA5A, WAPL, WBP2, WDR17, WDR3, WDR37, WDR41, WDR5, WDTC1, WEE1, WIPF2, WNT5B, WWC1, WWC3, XAF1, XPO5, XRCC5, YES1, YIPF5, YPEL1, ZBED4, ZBED5, ZBTB18, ZBTB38, ZBTB42, ZBTB47, ZBTB8A, ZC3H6, ZC3H8, ZCCHC10, ZDHHC17, ZEB1, ZFP64, ZFR, ZMAT1, ZMAT2, ZMIZ1, ZMYM4, ZMYND19, ZNF143, ZNF230, ZNF26, ZNF260, ZNF264, ZNF280D, ZNF320, ZNF331, ZNF347, ZNF367, ZNF431, ZNF445, ZNF493, ZNF503, ZNF527, ZNF550, ZNF555, ZNF562, ZNF592, ZNF609, ZNF626, ZNF641, ZNF649, ZNF706, ZNF764, ZNF772, ZNF805, ZNF81, ZNF830, ZNF839, ZNRF3, ZSCAN25, ZZEF1
Column: 41416_2026_3451_MOESM6_ESM.xlsx-工作表1-Unnamed_5

Genes (486): AASDHPPT, ABCA1, ABCB10, ABCC4, ABCC9, ABCF1, ABHD10, ACAD8, ACBD3, ACLY, ACP1, ACSL5, ACSS3, ACVR2B, ACYP2, ADAM28, ADD3, ADH5, ADI1, ADNP, ADO, ADRB2, ADSS2, AFAP1L2, AFG3L2, AGGF1, AHNAK, AIF1L, AIG1, AK4, AKAP9, AKIRIN1, AKIRIN2, AKT2, AKT3, ALDH1B1, ALDH2, ALDH7A1, ALG14, ALG2, ALG6, ALG9, AMMECR1L, AMPD3, ANGEL2, ANKRD49, ANKRD52, ANO6, ANP32A, ANP32B, ANXA2, ANXA6, AOX1, AP1B1, AP1S2, AP5M1, AP5Z1, APOBEC3F, APPBP2, ARF6, ARFGAP3, ARFGEF1, ARFRP1, ARHGAP24, ARHGEF11, ARHGEF6, ARID3A, ARL3, ARL6IP1, ARLN, ARMC10, ARPC1B, ARPC2, ARSJ, ASAP1, ASB1, ASF1A, ATP7A, ATP9B, ATRN, ATRNL1, ATXN7, ATXN7L1, AXL, B3GALNT2, B3GLCT, B4GALT1, BACE1, BACE2, BACH2, BAG1, BAIAP2, BAIAP2L1, BBS2, BBS7, BCAS2, BCL2L1, BCL2L13, BCL2L15, BDNF, BHLHE40, BLOC1S4, BLOC1S6, BOD1L1, BPHL, BTBD1, BTN3A2, BTRC, C12orf75, C17orf100, C18orf54, C1QTNF3, C1orf50, C3orf62, C4orf46, C8orf33, C9orf72, CA5B, CABLES1, CABLES2, CADM1, CALD1, CALN1, CAMK2D, CAMK2N1, CAMLG, CAMSAP2, CAPN5, CASD1, CASP10, CBFA2T3, CC2D1B, CCDC117, CCDC6, CCDC69, CCDC82, CCDC85C, CCN2, CCNA2, CCNDBP1, CCNG1, CCNG2, CCSAP, CCT4, CD177, CD244, CD68, CD86, CDC5L, CDH2, CDH23, CEBPB, CEMIP2, CEP104, CEP44, CEPT1, CERS2, CES2, CHD1, CHD2, CHD4, CHD9, CHMP2B, CHRAC1, CLASP1, CLCN5, CLSPN, CMBL, CMKLR1, CNOT1, CNOT2, CNOT8, CNST, COL3A1, COL5A1, COL6A1, COLGALT1, COMMD6, COMMD8, COQ7, COTL1, COX18, COXFA4L3, CPED1, CPLANE1, CPT1A, CR1, CREB3L1, CROT, CRYZ, CSAD, CSF1, CSNK1G2, CSNK2A1, CSRNP2, CTDNEP1, CTDSP2, CTNNA1, CTNNBIP1, CTNS, CTSE, CUEDC1, CUL2, CX3CL1, CXCL1, CXCL14, CYB5D2, CYB5R4, CYSTM1, DAAM1, DARS2, DBR1, DCAF13, DCAF8, DCLRE1B, DCTN4, DCUN1D2, DDOST, DDX5, DDX51, DEGS1, DENND3, DENND5B, DHODH, DIP2B, DISC1, DLD, DLG3, DNAJB14, DNAJB4, DNAJC18, DNAJC25, DNAL1, DNASE1L1, DNMT3A, DOCK7, DPP4, DSCC1, DSEL, DTL, DUSP11, DYNC2H1, DYRK2, ELOA, FERRY3, GON7, ILRUN, LCOR, LIAT1, MACIR, MOSMO, NOAZFP, ODR4, RTL10, RXYLT1, SETD4, SETD6, SFMBT1, SH2B3, SH2D1B, SH3D19, SH3TC2, SHANK2, SHKBP1, SHMT1, SHMT2, SHOC2, SIN3A, SIPA1L1, SKA1, SLC16A6, SLC19A2, SLC1A1, SLC22A2, SLC22A23, SLC22A4, SLC25A15, SLC25A26, SLC25A33, SLC25A39, SLC25A4, SLC26A2, SLC35A1, SLC35B1, SLC35E2B, SLC35E3, SLC35G1, SLC35H1, SLC38A6, SLC38A9, SLC39A8, SLC41A3, SLFN11, SMAD3, SMAD6, SMDT1, SMIM20, SMNDC1, SMPD3, SMUG1, SNIP1, SNX21, SNX22, SOX12, SPAG1, SPATA2, SPCS1, SPECC1, SPECC1L, SPICE1, SPPL2B, SPTB, SRBD1, SRP54, SRRM1, ST3GAL1, ST6GALNAC3, STAG1, STAMBP, STARD3, STARD9, STAT5B, STRADB, STRN3, SULF1, SUMF2, SUMO2, SUPT16H, SUPT20H, SUPT3H, SURF6, SYCP2L, SYNE1, SYNE2, SYNPO2, SZT2, TACC2, TADA3, TAF1C, TAF9, TAGLN2, TBP, TBX18, TCEAL8, TCF20, TCF7, TCOF1, TCP11L1, TDRD9, TERF2IP, TEX2, TGFA, TGFBI, TGM2, THADA, THAP5, THAP6, THOC2, THRA, THUMPD1, TIGD6, TIMM10, TIPARP, TIPIN, TLCD5, TMBIM1, TMC8, TMCC1, TMED4, TMEM109, TMEM120B, TMEM138, TMEM14C, TMEM158, TMEM203, TMEM220, TMEM230, TMEM231, TMEM267, TMEM268, TMEM40, TMEM70, TMEM92, TNFAIP1, TNFAIP2, TNFAIP3, TNFRSF8, TNS3, TOM1L2, TOMM22, TOMM34, TOMM5, TOP1, TREML2, TRIM2, TRIM22, TRIM32, TRIM37, TRMT61A, TRNT1, TSC1, TSEN34, TSKU, TSPAN17, TSPAN31, TSPAN9, TSPYL4, TTC33, TTI2, TUBA4A, TUSC2, TXLNA, TXNRD2, TYMS, UBAC2, UBALD2, UBASH3A, UBE2D4, UBE2I, UBE2Q2, UBE2Z, UBL4A, UBP1, UBQLN2, UBR5, UBXN2B, UBXN8, UCK1, UFSP2, UNC50, UNC5C, UNK, UPRT, URI1, USP10, USP19, USP32, USP42, UTP14C, UTP3, UTY, UVRAG, UVSSA, VASN, VAV2, VMA12, YKT6, YLPM1, YTHDF1, ZBTB2, ZC3H18, ZCCHC4, ZCCHC8, ZFAND4, ZHX1, ZIC5, ZKSCAN3, ZMIZ2, ZNF14, ZNF180, ZNF207, ZNF226, ZNF250, ZNF280C, ZNF302, ZNF333, ZNF33B, ZNF350, ZNF395, ZNF410, ZNF470, ZNF48, ZNF506, ZNF512B, ZNF547, ZNF566, ZNF586, ZNF608, ZNF681, ZNF83, ZSCAN2, ZSCAN26, ZWINT, ZXDB, ZXDC, ZZZ3
Column: 41416_2026_3451_MOESM6_ESM.xlsx-工作表1-Unnamed_7

Genes (482): ASPNAT, CFAP251, CFAP44, COA7, DNAAF10, IFT70A, MCUR1, MDH2, MED6, MED7, MEGF6, METTL15, METTL9, MFAP5, MGARP, MGLL, MICAL3, MICOS10, MICU1, MID1, MIER3, MINPP1, MLLT1, MLLT11, MMP28, MMP8, MOB3C, MORC3, MPDU1, MPHOSPH6, MRAS, MREG, MRFAP1, MRGBP, MRPL20, MRPL33, MRPL47, MS4A4A, MS4A6A, MSANTD2, MSL2, MTF1, MTFMT, MTHFD1L, MTHFR, MTM1, MTMR12, MTMR4, MTOR, MTPN, MTREX, MTX2, MTX3, MUC15, MUC20, MUS81, MYO9B, NCAPH2, NDEL1, NDUFA2, NDUFA7, NDUFA9, NDUFAF3, NDUFB5, NDUFC2, NECAP2, NECTIN1, NEFL, NELFE, NEO1, NFATC2, NFKBIZ, NFYC, NHERF2, NIT1, NIT2, NLRC3, NME4, NMT1, NOD1, NOL10, NPEPPS, NPFFR2, NPHP1, NPHP3, NPM1, NQO1, NR4A2, NUB1, NUDC, NUDCD3, NUP214, NUP58, NXN, OARD1, OAS1, OAS3, OAZ2, OCLN, OGDH, OGFOD1, OLAH, OLFM4, OPTN, ORC3, OSBPL11, OSBPL5, OSBPL6, OSER1, OSGEPL1, OTUB1, OTUD1, OTUD5, OXNAD1, P2RY13, P4HTM, PASK, PBLD, PBX1, PCBD1, PCDH18, PCID2, PCK1, PCM1, PCMT1, PCOLCE2, PDAP1, PDCD10, PDCL, PDE3A, PDE4A, PDK1, PDP1, PDPR, PEG10, PELO, PF4V1, PFDN1, PGP, PGRMC1, PHACTR4, PHF6, PHF8, PHLDB2, PID1, PIGP, PIK3R4, PILRB, PIP4K2C, PKD2, PKIA, PKP4, PLAG1, PLAGL1, PLAGL2, PLEKHF2, PLEKHG3, PLK4, PLPBP, PLPP1, PLPP5, PLSCR4, PLXDC1, PLXNA1, PNPLA4, POFUT2, POLE3, POLM, POLR2E, POLR3B, POMT2, POP1, POPDC3, POU2AF1, PPARA, PPARGC1A, PPCS, PPID, PPIF, PPIL2, PPIL4, PPM1B, PPP1R11, PRELP, PREX1, PRICKLE2, PRKCQ, PROCR, PROK2, PROSER1, PRPSAP2, PRR11, PRR12, PRR16, PRRG2, PRSS16, PRUNE2, PSMA2, PSMC6, PTCD2, PTK2, PTPDC1, PTPN21, PTPRF, PTS, PUM1, PUS7, PYCR3, PYGB, PYROXD1, QTRT2, RAB11B, RAB11FIP3, RAB23, RAB24, RAB2B, RAB3GAP2, RAB5B, RABGGTB, RAC2, RAD51AP1, RAD51D, RAD52, RAF1, RALA, RANBP3, RANBP9, RANGAP1, RAP1GAP2, RARA, RARS1, RASA1, RASSF8, RAVER2, RBBP5, RBBP6, RBBP8, RBFA, RBSN, RHBDD1, RHCE, RHEB, RIMKLA, RIN2, RIOK1, RIPK1, RNASET2, RNF103, RNF114, RNF121, RNF125, RNF168, RNF169, RNF170, RNF19A, RNF214, RNF40, ROR1, RPGR, RPRD1A, RPS20, RRAGB, RRBP1, RRP7A, RSL24D1, S100A10, SAXO6, SAYSD1, SCAF4, SCAPER, SCPEP1, SEC16A, SEMA6A, SERPINE2, SETDB1, SFPQ, SH3RF2, SIGLEC14, SIGLEC5, SLA, SLAMF7, SLAMF8, SLBP, SLC15A4, SLC24A1, SLC29A1, SLC2A12, SLC2A2, SLC2A3, SLC2A4RG, SLC2A5, SLC2A6, SLC30A8, SLC33A1, SLC44A1, SLC47A1, SLC4A8, SLC6A19, SMARCD1, SNRNP200, SNRPD1, SNU13, SNX27, SNX5, SOCS2, SOS1, SP2, SPA17, SPIN4, SPON2, SPP1, SRGAP2, SRPRA, SRSF4, STING1, STK36, STS, STX3, STYK1, SUCLA2, SUMO1, SYNM, TANK, TAOK3, TARBP1, TASP1, TATDN2, TBC1D1, TBC1D20, TBC1D22B, TBC1D23, TBC1D2B, TBC1D32, TBC1D8, TBX2, TCEAL4, TCF7L2, TCHP, TCTN3, TENM2, TENM3, TES, TET2, TFCP2L1, TFEC, TGS1, THBD, THOC5, THUMPD2, TIMM13, TIMM22, TIMM50, TINF2, TLK2, TLR1, TM4SF4, TMEM167B, TMEM174, TMEM178B, TMEM181, TMEM183A, TMEM184B, TMEM184C, TMEM186, TMEM260, TMEM35B, TMEM37, TMEM41A, TOPORS, TP53I11, TPD52L2, TPX2, TRABD, TRAPPC13, TRAPPC2, TRAPPC6B, TRIB1, TRIM27, TRIM33, TRIM66, TRMT10B, TRMT112, TRPM8, TSPAN13, TTC13, TTC39A, TTLL12, TTYH3, TUBB, TUBGCP2, TUBGCP3, TULP4, TUT7, TXK, TXN, VCP, VDR, VEPH1, VMAC, VMP1, VPS13B, VPS25, VPS26B, VPS37C, VPS39, VPS4B, VPS54, VPS72, VSIG1, VSIG10L, VWA8, WAC, WASL, WBP11, WBP4, WDR1, WDR12, WDR4, WDR44, WDR72, WDR73, WDR76, WDR91, WIPI1, WIZ, WNT5A, WWOX, XK, XPA, XPC, XPOT, XRN2, XRRA1, YARS2, YBEY, YWHAE, ZBTB34, ZBTB43, ZBTB6, ZBTB7B, ZC2HC1A, ZCCHC14, ZCRB1, ZDHHC5, ZER1, ZFC3H1, ZFP69, ZFYVE28, ZKSCAN2, ZKSCAN5, ZMYM3, ZMYND12, ZMYND8, ZNF107, ZNF12, ZNF142, ZNF146, ZNF17, ZNF197, ZNF202, ZNF251, ZNF267, ZNF275, ZNF282, ZNF3, ZNF318, ZNF417, ZNF461, ZNF473, ZNF485, ZNF543, ZNF552, ZNF583, ZNF587, ZNF606, ZNF696, ZNF746, ZNF84, ZSCAN12, ZSCAN18, ZWILCH, ZYG11B
Column: 41416_2026_3451_MOESM6_ESM.xlsx-工作表1-Unnamed_8

Genes (462): ABITRAM, ADGRA3, ADGRG1, ADGRL4, ARHGAP45, BEX3, CEP162, CRPPA, CXCL8, DRC4, E2F4, E2F6, EAF2, EBF1, ECPAS, EDF1, EEF1D, EEPD1, EFHC2, EFNA1, EFNB1, EGFL8, EHBP1, EHD3, EI24, EID2B, EIF1AD, EIF1AY, EIF3L, EIF3M, EIF4A1, EIF5A, ELAC1, ELF3, ELFN2, ELK3, ELN, ELOVL7, ELP2, ELP3, EMC7, EMG1, EMX2, ENGASE, ENPP3, ENPP6, ENTREP2, EPHB4, EPN1, EPRS1, ERAP2, ERBB2, ERCC8, ERF, ERH, ERICH1, ERMARD, ESAM, ESCO2, ETFDH, EVI5, EVL, EXO1, EXOC1, F3, F8, FAM110C, FAM117A, FAM117B, FAM124A, FAM161B, FAM162A, FAM193B, FAM20C, FAM234A, FAM32A, FAM50B, FANCB, FANCL, FAR2, FARP2, FARSB, FASLG, FAT1, FAXDC2, FBLIM1, FBLN5, FBRS, FBXL18, FBXO17, FBXO36, FBXO41, FBXO44, FBXO45, FBXO6, FBXO7, FIP1L1, FITM2, FJX1, FKBP9, FLAD1, FLII, FLOT1, FLVCR2, FLYWCH1, FLYWCH2, FOXM1, FOXO4, FOXP2, FOXQ1, FOXRED2, FPR1, FREM1, FSIP1, FTCD, FTL, FTSJ1, FURIN, FXYD3, FZD1, FZD6, G6PC1, GABARAPL1, GADD45B, GAGE1, GAL3ST1, GALNS, GANAB, GANC, GAR1, GAREM1, GAS6, GBGT1, GBP4, GDA, GET4, GGA1, GGPS1, GIGYF1, GIMAP2, GIMAP6, GIMAP7, GINM1, GINS2, GINS3, GIP, GIPC2, GJA1, GLB1, GLCCI1, GLI2, GLRA3, GLRX, GLRX2, GNG5, GNPTAB, GOLGA8A, GORASP1, GPN1, GPR108, GPR176, GPR39, GPR4, GPX1, GRAMD4, GRAP2, GREB1, GRIA4, GRIK2, GRIPAP1, GSTM4, GTPBP2, GTSF1, GYG1, GYPC, GYPE, H2BC12, H2BC21, H2BC5, HCK, HCN3, HDAC1, HDAC11, HDAC7, HECTD1, HECW2, HELLS, HELQ, HEMGN, HEXA, HEYL, HHAT, HHIP, HIGD2A, HINT1, HIP1R, HIRIP3, HK3, HLA-DOA, HLA-DRA, HLA-G, HM13, HMBOX1, HMCES, HMG20A, HMGA1, HMGN2, HMGN5, HMMR, HMOX2, HNF1B, HNF4A, HNRNPA1, HNRNPH1, HNRNPM, HTT, HYLS1, HYPK, IARS1, IBTK, ICA1, ICE1, ID1, ID2, ID3, IDH1, IER3, IFFO2, IFI27, IFI30, IFI6, IFIT1, IFITM2, IFITM3, IFT74, IFT81, IGBP1, IGF2R, IL10RB, IL15, IL2RA, IL6, IMPACT, INF2, INHBA, INHBB, INO80C, INPP5A, INPP5F, INTS4, INTS8, IPO13, IQCB1, IQCK, IQSEC2, IRAK1BP1, IRAK2, IRF2, IRF2BPL, IRF3, IRF5, IRF8, IRF9, IRX2, ISCA1, ISG20L2, IST1, ITGA11, ITGA6, ITGB3BP, ITPA, ITPR1, ITPR3, IYD, JAM3, JDP2, JMJD6, JMJD8, JPT1, KALRN, KANK2, KANSL1, KANSL1L, KAT7, KAT8, KATNA1, KBTBD3, KCNC4, KCNJ16, KCNJ2, KCNJ3, KCNJ8, KCNK12, KCNK3, KCNK6, KCNMB3, KCTD2, KCTD21, KCTD3, KDELR1, KDM3B, KDM8, KEAP1, KHDRBS3, KIAA0586, KIAA0825, LDHD, LEAP2, LEMD2, LENG1, LETM2, LGALS12, LGR6, LHPP, LILRB5, LIMCH1, LIMD1, LIMK1, LIN28B, LIPH, LLGL2, LMAN2L, LMBRD1, LPAR6, LPL, LRATD1, LRFN1, LRIG1, LRP1, LRP2, LRP3, LRRC25, LRRC37B, LRRC46, LRRC49, LSM14B, LUM, LYPD3, LYSMD2, LZTS3, MACROH2A2, MADD, MAGEA12, MAGEC2, MAML3, MAN2A1, MAN2B2, MAP2, MAP3K9, MAP4K2, MAP6D1, MAPKAPK2, MAPT, MARF1, MARK2, MARVELD1, MAST4, MAT2A, MATCAP1, MATCAP2, MATN2, MBOAT1, MED18, MELTF, MFAP1, MFAP3L, MFAP4, MICAL2, MICU2, MINDY2, MINDY3, MPC1, MPHOSPH10, MPP1, MPP2, MPP3, MSH3, MSRA, MSRB2, MTA2, NEU1, NEURL1, NFATC1, NFE2L2, NFKB1, NFRKB, NGRN, NHEJ1, NHLRC1, NIPSNAP2, OLFM3, OLFML2B, OMA1, OPN3, OSBPL1A, OSCP1, OTUD3, PABIR3, PATJ, PHETA1, PRPF8, PRPS2, PRR14L, PRR15L, PRR5, PRRC2A, PSEN2, PSG1, PSMA4, PSMA5, PSMB1, PSMB5, PSMD1, PSMD10, PSMD14, PSMD8, PSMD9, PSME2, PSME4, PSMG2, PSMG4, PSRC1, PTBP2, PTGER3, PTGES3L, RUSC1, RWDD4, S100A16, S100A4, S100B, S1PR1, SAFB, SAMD14, SAMD9L, SAMSN1, SASH1, SASS6, SATB2, SBF2, SCARA3, SCFD2, SCG5, SCLT1, SCYL2, SDC1, SDK1, SEC11A, SEC14L5, SEC61G, SELENBP1, SEMA4F, SEMA6C, SENP3, SMIM30, SUSD6, TAFA2, TAFA5, TASOR2, TMEM131L, TMEM94, TOGARAM1, WASHC5
Column: 41416_2026_3451_MOESM6_ESM.xlsx-工作表1-Unnamed_14

Genes (463): AASDH, ABCD3, ABCG1, ABI3BP, ACBD4, ACBD7, ACOT11, ACSM3, ADA2, ADAM15, ADRB1, AGL, AGT, AGTPBP1, AHCY, AHCYL2, AIRIM, AJUBA, AK1, AKIP1, AKR7A2, ALAD, ANKS1B, ANO1, AP4B1, APLN, APOBEC3H, APOC2, AQP11, ARFIP2, ARG2, ARHGDIA, ARHGEF39, ARHGEF40, ARHGEF5, ARHGEF9, ARRDC4, ASPHD2, ATF6B, ATG4D, ATOH8, ATOSA, ATP5F1B, ATP6V1H, ATXN1L, AUNIP, AURKA, AVEN, BBOX1, BBS12, BBS4, BBS9, BCAP31, BCAR1, BCAR3, BCAS1, BNC2, BRD10, BRD7, BRD9, BRPF1, BRSK2, BTD, BZW1, C1QA, C1QBP, C1orf159, C1orf53, C1orf56, C7, CA1, CABCOCO1, CACNA2D2, CACNA2D4, CACNB1, CACNG8, CADM2, CADM3, CADM4, CALB1, CALCOCO1, CALM3, CALR, CAMK2G, CAMK4, CCR3, CCR6, CCR7, CD247, CD300LB, CD3G, CDC37L1, CDCA8, CDCP1, CDK14, CDKL2, CDT1, CEACAM1, CEACAM4, CEBPA, CELF6, CELSR1, CENPC, CENPE, CENPM, CENPO, CEP112, CEP164, CEP350, CEP70, CEP72, CEP85, CETN3, CFAP92, CFD, CFDP1, CGREF1, CGRRF1, CHAC2, CHAMP1, CHCHD1, CHCHD3, CHD3, CHERP, CRACD, CTU1, CXCR1, CYB561A3, CYP26B1, CYYR1, DACT1, DAPK2, DCAF4L2, DCPS, DDA1, DDX3Y, DEAF1, DENND1C, DENND4B, DENND6A, DEPDC5, DERL3, DGKD, DHCR24, DHX32, DHX40, DIAPH2, DMD, DNAH14, DPH5, DUSP28, DVL1, E2F3, EAPP, EBF3, ECHS1, ECM1, ECT2, EDA, EDN1, EED, EEF2, EFEMP2, EGR2, EGR3, EHD2, EIF4ENIF1, EIF4G2, ELFN1, EMC4, EMC6, ENC1, ENTPD6, EPAS1, EPB41L3, EPB41L4A, EPC2, EPS8L2, ERICH4, ESRP1, ESS2, ESYT1, EXOC4, EXOC6, EXOG, EXOSC1, EXOSC3, EXOSC6, EXOSC9, EZH1, F13A1, F5, FADD, FAM110A, FAM110B, FAM114A2, FAM131A, FAM131B, FAM149B1, FAM219A, FAM220A, FAM229A, FAM89A, FBXO34, FCAMR, FCER1A, FCER1G, FCGR2B, FCHSD1, FCRL2, FCRLB, FERMT2, FERMT3, FEZ1, FGD1, FGD5, FGG, FGL1, FGR, FH, FIBIN, FIG4, FLRT3, FLT4, FMO5, FNBP1, FNBP1L, FOSB, FOXC1, FREM2, FRK, FRMD4A, FRZB, FTO, FUNDC1, FZD7, FZD8, GABBR1, GABPB2, GABRB3, GAD1, GALM, GALNT12, GALNT16, GAPT, GBE1, GDPD4, GEMIN7, GFI1, GFOD1, GFOD2, GLTPD2, GLYCTK, GLYR1, GMEB2, GMFG, GMIP, GNAL, GNAZ, GNE, GNL2, GNPDA1, GOLGA2, GOLGA5, GOLGB1, GPANK1, GPATCH1, GPATCH2L, GPC1, GPD1, GPHN, GPM6A, GPR137C, GPT2, GSKIP, GSN, GSPT2, GTF3C1, GTF3C2, HAUS1, HAUS6, HAVCR2, HBA1, HBA2, HDAC5, HDAC9, HDLBP, HECTD4, HES1, HEY2, HFE, HIBADH, HIBCH, HIC2, HIF1A, HOMEZ, HOOK2, HOPX, HOXA10, HOXA4, HOXB2, HOXB4, HOXC10, HOXC4, HOXC6, HOXC9, HOXD8, HPCAL1, HPRT1, HPSE, HSD11B1, HSD17B1, HSD17B6, HSH2D, HSP90AB1, HSP90B1, HSPA1A, HSPA1B, HSPA1L, HSPA4, HSPA6, HSPB1, HSPBAP1, HSPBP1, HSPD1, HSPE1, HSPG2, HTATSF1, HTR1D, HTR7, IFI16, IFIT3, IFITM1, IFITM10, IFRD2, IFT88, IGF1, IGFBP3, IGHMBP2, IK, IKZF2, IL10RA, IL17RD, IL2RB, IL5RA, IL7, IMP3, IMPA2, INO80, INPP4B, INPPL1, INTS6L, INTU, KCTD1, KCTD10, KHDC1, KIAA1191, KIAA1328, KIAA1755, KIF21A, KIF23, KIF24, KIF2C, KIFAP3, KIFBP, KIFC2, KIFC3, KIR3DL1, KLF1, KLF4, KLF8, KLF9, KLHDC7A, KLHDC7B, KLHDC8A, KLHL2, KLHL20, KLHL4, KLHL8, KLHL9, KLRF1, KMO, KNG1, KRI1, KRT32, KRT80, KRTCAP3, KYNU, L3MBTL1, L3MBTL2, LAMA1, LAMA2, LAMA5, LAMB3, LAMTOR1, LARP7, LAT, LAX1, LIN9, LMOD1, LNP1, LOXL4, LPIN2, LPXN, LRCH4, LRP2BP, LRP5, LRRC1, LRRC27, LRRC47, LRRC57, LRRC59, LRRC75A, LRRN4CL, LSM3, LSS, LTB4R, LTBP2, LTF, LURAP1L, LY6E, LY9, LYNX1, LYVE1, LZTR1, MACROD2, MAD2L2, MAFF, MAGI2, MAGOH, MAL, MAMLD1, MAP2K3, MAP2K6, MAP6, MAP9, MAPK10, MAPKAPK3, MARK1, MARVELD3, MASTL, MBD6, MCEMP1, NALF1, POFUT3, PRXL2B, PXYLP1, RACK1, RAMAC, RSRP1, RTL8B, SANBR, SHTN1, SLC71A2, SMIM24, SPOUT1, TCAF2, TKFC, TRMT9B, USF3, VPS35L, XTBD1, ZFTRAF1
Column: 41416_2026_3451_MOESM6_ESM.xlsx-工作表1-Unnamed_15

Paper: PMC13427831 (part 2 of 2)
